Paper: PMC11739774
Source: Rummagene, which extracts columns of genes from supplementary tables. Genes are given as human symbols even where the study used another organism, and not in the table's order.

Column: BJH-206-109-s001.docx-0-Antibody
Genes (8): CD38, IL3RA, PTPRC, CD14, CD86, ANPEP, KIT, FCGR1A
